Paper: PMC12390955
Gene lists read by software from the paper's tables and supplementary files (Rummagene). Names were converted to human gene symbols, whatever the organism studied; row order is not kept.

Column: main.nxml-Table_1-Gene
Genes (13): ATG7, BGLAP, GAPDH, IL10, IL4, IL6, KDR, LAMP2, MAP1LC3A, MRC1, PECAM1, SPP1, VEGFA

Column: main.nxml-Table_2-Gene
Genes (6): BGLAP, GAPDH, KDR, PECAM1, SPP1, VEGFA
